Source: Rummagene, which extracts columns of genes from supplementary tables. Genes are given as human symbols even where the study used another organism, and not in the table's order.

Genes (10): ITGAM, CSF2, IL6, CCL2, CCL4, ITGAX, TNF, IL10, IL1B, CXCL8
Column: jmir_v27i1e67201_app1.docx-1-Protein

Genes (10): NUFIP2, BCL2, ZNF460, KLHL15, DDX3X, IGF1R, MAPK1, HSPA1B, VEGFA, AKT1
Column: jmir_v27i1e67201_app1.docx-1-Gene

Genes (47): TGFB1, MAPK14, BCL2L1, SMPD3, FAAH, S100A9, MIF, NAMPT, MMP9, THPO, IL1B, LTC4S, XDH, REN, MPO, CXCR4, MMP10, ICAM1, FAP, HMOX1, CXCL8, HMGB1, LBP, BCHE, CYP1B1, MME, MMP8, ACLY, NLRP3, PID1, VDR, MRC1, C3AR1, SIRT2, TREM1, CCL2, KDR, SERPINC1, IRAK3, HP, PROC, FABP3, GPR174, SERPINE1, SELE, PREP, DPP4
Column: jmir_v27i1e67201_app1.docx-2-Potential_therapeutic_target

Paper: PMC12181755
